Paper: PMC5662009
Source: Rummagene, which extracts columns of genes from supplementary tables. Genes are given as human symbols even where the study used another organism, and not in the table's order.

Column: v1.xml-Table_1-Receptor
Genes (5): GPBAR1, NR1H4, TLR4, TLR5, TLR9
